Paper: PMC13740380
Source: Rummagene, which extracts columns of genes from supplementary tables. Genes are given as human symbols even where the study used another organism, and not in the table's order.

Column: v1.xml-Table_1-Antigen
Genes (8): CD19 CD27 CD28 CD38 KIT NCAM1 PTPRC SDC1
